Paper: PMC3694844
Gene lists read by software from the paper's tables and supplementary files (Rummagene). Names were converted to human gene symbols, whatever the organism studied; row order is not kept.

Column: pgen.1003572.s005.doc-0-Nearest_Gene
Caption: decrease in the level of DNA methylation with a concomitant increase in mRNA expression. **Table S3**  CpG sites with a change in DNA methylation (q<0.05 and difference in β≥5%) concurrent with an inverse change in mRNA expression (q<0.05) of the nearest gene, in response to the exercise intervention study.(DOC)  Click here for additional data file
Genes (115): AGGF1, SCRN1, GSE1, ATP11A, HCFC1, MSI2, EIF2S2, PDZD2, RUSC2, GSPT2, WDR59, EHMT2, NRDC, PLEC, MYO18A, TAF4, TNFSF13B, ANKFY1, MACF1, INPP4A, KTN1, SHANK3, SYNJ2, DLC1, MSRB3, AGAP1, ATAD2B, SMARCA4, NCOR2, NFIX, NFIC, CELF1, ROCK1, GNPNAT1, MYADM, MATN2, ABR, DRC4, SYTL3, CELF2, PLCL2, PPP1R12A, SLFN13, GATA2, BTNL9, SH3D19, ZNF385A, SVIL, RNF216, FIGNL2, EVL, CHD8, EHMT1, CCDC88C, RFPL2, GAK, SFSWAP, HDAC4, ECEL1, NOTCH4, SH3RF3, HSPG2, RGS6, SUPT16H, VPS52, GABBR1, UBR2, EIF4EBP2, DGKD, LIMD1, RASA3, MAPKAP1, HOXA9, MTMR6, RALBP1, MUC1, NAV1, STAT5A, TRIM26, PACS2, LOX, LRIG3, BCL2, NFIA, LRRFIP1, FBXL20, PIP4K2A, NR5A2, SLMAP, SMURF1, FOXK1, ZNF394, ERICH1, GSN, TFDP1, SPATA18, PRKAR1B, BCORL1, AHI1, LATS2, ZFHX3, MAK, ZMYM3, CRTC3, FOXP1, WIPF1, CTNNA1, SIN3B, TEAD1, PRKX, C1QTNF7, TIMP2, PPM1K, NUCKS1, TNXB
